Paper: PMC5114807
Gene lists read by software from the paper's tables and supplementary files (Rummagene). Names were converted to human gene symbols, whatever the organism studied; row order is not kept.

Column: 12906_2016_Article_1436.nxml--GeneSymbol
Caption: expressed transcripts. The most enriched pathway was “Hippo signaling pathway-Homo sapiens (human)” (P = 0.00016**4**)  Differentially expressed lncRNAs and mRNAs in TB cases with DQY syndromeC vs. ALINC00161BC028211C17orf62LINC00422RP1-84O15.2PI4KAP1/CTD-3076O17.1CTD-2124B20.2XLOC_005561SNX10ENSAMINASTXBP6PRSS48ACOT1PTPLAPHF11CPPED1SOGA1
Genes (12): PGA3 PGA5 SLC1A5 MICA SLC7A8 DECR2 COLEC11 PILRB COL4A6 SLC9A3 PGA4 NEIL3

Column: 12906_2016_Article_1436.nxml--Unnamed_8
Genes (6): ZNF217 ZNF341 FMR1 LY6D WLS PTN

Column: 12906_2016_Article_1436.nxml--Gene_Symbol
Genes (11): ACOT1 HACD1 CPPED1 RIOX2 PHF11 ENSA CYBC1 SNX10 MTCL2 PRSS48 STXBP6
